Paper: PMC3169598
Gene lists read by software from the paper's tables and supplementary files (Rummagene). Names were converted to human gene symbols, whatever the organism studied; row order is not kept.

Column: pone.0024439.s003.docx-0-Gene
Caption: **Table S1**  Homology search results (BLAST analysis) of the Dictyostelium genome for proteins showing amino acid similarity to TRPV receptors from multiple species. Potential homologues are defined by an E-value of less than 1.00E-40 [11], thus Dictyostelium does not contain proteins showing significant sequence similarity to be considered as homologues.(DOCX)  Click here for additional data file
Genes (6): TRPV2, TRPV5, TRPV1, TRPV3, TRPV4, TRPV6
